Paper: PMC8456090
Source: Rummagene, which extracts columns of genes from supplementary tables. Genes are given as human symbols even where the study used another organism, and not in the table's order.

Column: Table_8.xlsx-Sheet1-Table_S8_Heat_map_based_on_significantly_differentially_expressed_RNAs_expression_level_changing_from_low_to_high_with_PS_value
Caption: Click here for additional data file
Genes (466): SCN2A ERC2 COL28A1 LPA CCSER1 PIANP ACTN3 KSR2 NOG CCDC141 PZP LY6K HOXB8 CPNE4 GRIP1 COL11A2 CLDN18 DEFB132 ROS1 CHRNA6 B3GALT5 CDH26 SPATA17 CCNJL ZNF860 ZPLD1 MAPK15 MED12L MYBPC2 CDHR4 TRPM6 FMN2 C12orf56 IGDCC4 NKAIN4 FRAS1 CFAP46 CFAP96 VWA2 BARX2 PAGE2B HECW1 HMGA2 KY KLHL38 B3GAT1 CD1A SSTR3 SCIN CLEC2L AFF2 STAC SLC46A2 HOXB9 TRIM54 MMP1 MLF1 MAGEC2 HTR1D NCBP2L SPATA12 GJA3 NUDT11 APOL5 PNCK NRXN1 TWIST1 SLC7A11 RIMKLA CRACD ZFP57 ITGB8 CIMIP5 LRRN1 CPNE9 CCDC74B FAM227A DDN CST1 RPS6KA6 ANK1 GAP43 OTOGL DNAH3 HAVCR1 SCT HEPACAM2 VWA5B2 SLC13A2 FAM178B PLAC1 PAX2 ZP1 KCNH7 SEC14L3 ZNF883 DNAH7 FAM90A1 TREM1 CAPN6 CDH17 CFHR3 KRTAP5-10 CTTNBP2 GJB6 C19orf84 DNAI3 GPR63 EFHC2 XKRX PRKCG NCR3LG1 CD177 TRPA1 GULP1 COX7B2 SVOPL SLC28A3 MUC6 RHBDL2 CHIT1 CXCL5 ELAPOR2 LPO MYADML2 FCGR3B ZCCHC12 SPIB LRP8 SLC10A4 NKPD1 DMBT1 CCDC110 STYK1 MMP10 LGALS9C PPP1R14C GCNT3 STAC2 CLEC1B MUSK CADM3 PURG IL31RA EPN3 GABRB2 CSAG1 SEMA3E FAT2 NRG3 KCND2 CAMK2B VEPH1 CPA4 ZNF488 FRMD5 NXNL2 TTLL6 NRIP3 CYP19A1 IBSP HOXD10 CLDN6 DNAAF11 SLC22A10 CA9 ZNF534 NKAIN1 HTR3A SLC34A2 PNPLA1 ADD2 KCNJ3 ZNF215 KCNQ3 RGS17 CLEC4M WDR38 FGF11 ZNF556 SFRP2 CHI3L2 VTCN1 GALNT5 TYRP1 IFITM5 PLEKHS1 PLAAT1 NLRP2 ERVMER34-1 TREML2 TRIM73 CCR3 GSDMC VWDE CLSTN2 HHLA2 RPL10L MCEMP1 FSTL5 BEND6 SLC22A24 CALCR DLX1 FAXC ULBP1 KRT20 NPTX1 CCL25 ANKRD33 BNC2 LAMP5 TIGD4 BIRC7 ZNF365 RCOR2 CD300LG CRHBP COL4A6 FHOD3 SPOCD1 HCAR1 GRM1 ANXA8 C12orf42 ARNT2 POPDC3 IGFL2 ASCL5 CTSE LRRN4 KRT27 KCNH8 ITGB6 ATP8A2 GLS2 TRIM67 SEZ6 HRK LETM2 VSTM5 CARD14 PDE6A NKAIN2 MYO18B FAM133A MYEF2 KCNJ9 HPCA UGT2B28 CNR1 SLC17A7 SLC6A7 INA XKR4 APCDD1L CHGA TRIM74 L1CAM CPB1 NMNAT2 SPINK13 PPFIA2 RNF183 ADAM22 AKNAD1 ARHGAP28 TFF2 LCN6 AMZ1 PLCH1 SLC26A9 COL19A1 HPSE2 ADORA2B HRH2 RORB C7orf57 DGKB KLHL14 SYNC PRTG ST6GALNAC5 CYP3A43 ABCB5 FBN2 CORIN SBK3 MTCL3 STRA6 ARL14 SHOX2 MAGEA3 MCCD1 HGFAC FCGBP NCCRP1 IL13RA2 SCN1A CHRNA4 PHEX TPBG MYH4 CSMD1 STMND1 BDNF CPA5 LYPD6B TDRD5 HCN4 TEKT2 IGF2BP3 MALRD1 PTPRN PNMA2 TCN1 ISL2 SERTAD4 PLGLB1 UGT8 COL24A1 EXTL1 VIPR1 KIAA1549L CHRNA1 SGPP2 SLC2A5 TNFAIP6 SAMD15 POF1B MDH1B FGF9 TUBB3 OLFM4 DCAF4L1 CNTNAP4 ENTREP2 LAMA1 STK32A TAF4B FITM1 RHOV KLHL4 GPR84 ATP1A4 PPFIA4 CFAP144 MDGA2 PCYT1B CALB2 CACNA1G PLCH2 TRIM36 CLEC5A SH2D5 RBM46 IGDCC3 ABCA12 LRP12 IL40 MMP3 EREG HFM1 LYPD6 PRG2 DLX2 SLITRK5 SPAG17 PPP1R1B IGSF11 GPR156 DNAJB13 CFTR CPEB1 TENM3 ANKRD18B TMEM200C UCHL1 COLEC10 IL1A DCAF4L2 RFX6 GXYLT2 ADAM12 COL11A1 PRSS12 ITIH5 MMP12 MPP2 PKD1L2 GNRH2 DPF1 EFNA5 CIBAR2 CRB1 PKIA SPATA32 UPK1B FDCSP MAGEA12 DSG4 MAGEA6 TAFA5 CR1L TRIM72 CD207 G6PC2 CADM2 AGRP TMSB15B PPARGC1A MATN3 HAMP PROM1 DRP2 FANK1 AARD EVX1 NPHS1 SEMA3A DNAJC5G FOXD1 TMEM52B KCTD19 SHISA9 TM4SF19 SYT6 RIMS2 OPRD1 DACH2 GPRIN2 CST6 CCDC177 KCNK9 CHODL RBM11 SOX2 GATA5 COLEC12 FIBCD1 EYA4 ANXA8L1 HMCN2 FREM1 PCLO GABRQ MEIOSIN POU3F2 DRGX DCHS2 PRDM9 FABP6 CNGB3 DNAH12 C3orf52 SPEF1 SAMD13 ASPG GTSF1 CIMAP3 CUZD1 MACC1 SH2D7 ACKR5 CREG2 OLR1

Column: Table_10.xlsx-ceRNA-net-Unnamed_1
Caption: Click here for additional data file
Genes (115): DLX1 KSR2 PCYT1B EREG UPK1B TMSB15B TRIM72 IGDCC3 TREML2 GPRIN2 KLHL14 FREM1 RFX6 CLEC5A KCNQ3 NRXN1 PRSS12 ZNF556 CD300LG SPIB PKIA IL1A DNAJB13 FAM178B BEND6 SH2D5 HMGA2 GATA5 GJA3 SGPP2 FAM227A NLRP2 SLC34A2 AFF2 ULBP1 ANK1 FRMD5 VTCN1 ENTREP2 RPS6KA6 GABRQ IGDCC4 DLX2 RORB TAF4B PAX2 FAXC SLC26A9 STAC2 CAMK2B GABRB2 SH2D7 COLEC10 TMEM200C CLSTN2 FAT2 BARX2 ABCB5 TENM3 HGFAC PURG SCIN DGKB NRG3 EFNA5 PPFIA4 LYPD6 DNAAF11 RIMKLA PPFIA2 EPN3 XKRX ADAM12 XKR4 KLHL38 PLGLB1 ARNT2 NKPD1 SLC46A2 SHISA9 SYT6 LGALS9C CHRNA4 CADM3 TTLL6 PNPLA1 DRP2 ADD2 CYP19A1 MUC6 FRAS1 CSMD1 KLHL4 STK32A GPR156 VSTM5 IGSF11 SEMA3E HCN4 ACKR5 HRK TRIM67 CCNJL NCR3LG1 ELAPOR2 SSTR3 B3GALT5 INA CCSER1 COL19A1 APCDD1L KCNJ9 KY ATP8A2 MACC1
